Paper: PMC6448402
Gene lists read by software from the paper's tables and supplementary files (Rummagene). Names were converted to human gene symbols, whatever the organism studied; row order is not kept.

Column: v1.xml-Table_1-Gene
Genes (19): ABCB1, ALDH1A1, COMT, CYP2A6, CYP2B6, CYP2C19, CYP2C9, CYP2D6, DPYD, GSTP1, HMGCR, NQO1, PTGIS, SLC19A1, SLCO1B1, TPMT, TYMS, UGT1A1, VKORC1
